Source: Rummagene, which extracts columns of genes from supplementary tables. Genes are given as human symbols even where the study used another organism, and not in the table's order.

Genes (34): PTBP1, PAQR3, CDK6, HTT, YBX1, MSI1, FXYD6, AKT2, SYT1, TBX3, ESRRA, NCOA2, CDK2, ZNF804A, PXN, MITF, EZH2, SPTLC1, CTBP1, MTDH, CSMD1, TCF4, WBP1L, KLF4, TWIST1, E2F6, CDC42, MIB1, NSF, PTN, CSE1L, CPLX1, FMNL2, CACNA1C
Column: mp2016150a.nxml--Target_gene
Caption: in a wide variety of transfected cell lines. These functional analyses are summarized in **Table 1**  List of experimentally validated miR-137 targetsMITFKDM1A (LSD1)PXNMIB1TWIST1CPLX1NSFSYT1CDK6CDC42ZNF804ACSMD1C10orf26CACNA1CTCF4RORaKLF4TBX3CTBP1E2F6NCOA2SPTLC1RB1 (p-Rb)MAPK1 (p-ERK1/2)MAPK3 (p-ERK1/2)MET (c-Met)CDK2EZH2KDM5B (Jarid1b)PTBP1GLIPR1 (RTVP-1)MSI1ESRRAPTGS2 (Cox-2)HTTCSE1LYBX1AKT2FMNL2AEG-1Wnt7aGpr88PAQR3FXYD6PTN

Paper: PMC5414082
